Source: Rummagene, which extracts columns of genes from supplementary tables. Genes are given as human symbols even where the study used another organism, and not in the table's order.

Genes (17): IL3RA, CD14, FCGR1A, NCAM1, MRC1, IL7R, CD4, PTPRC, CD38, B3GAT1, KLRB1, CD8A, CD33, FCGR3B, CEACAM8, CD27, CD19
Column: v1.xml-Table_1-Unnamed_1

Paper: PMC5250533
